Source: Rummagene, which extracts columns of genes from supplementary tables. Genes are given as human symbols even where the study used another organism, and not in the table's order.

Genes (1652): TRIP6, PAIP2B, NOLC1, PPWD1, NOL10, RPS27L, AGO2, MRPL1, SRSF1, PRKRA, SAMD4A, DDX10, EIF4G2, GPATCH1, FDPS, ELAC1, NPM2, PES1, RBM10, MTIF2, SNRPG, CCT4, SCAF4, CSTF2T, EIF3M, ENOX2, FASTKD5, CNOT1, CAST, CNBP, PAN3, EDC3, SKIC8, DDX25, RNASE2, DDX60, RAVER2, CPSF2, LARP4, DAZAP1, RPS15, ABCF1, UPF3A, MRPL4, PNLDC1, GATC, ALDH18A1, DDX31, COA6, NSUN2, CHERP, TRMT2B, CNOT11, UBE2I, ALYREF, HNRNPUL2, MRPL9, RCC2, FBL, UBA52, BCLAF3, SBDS, MTRF1, MYBBP1A, RPGR, NAT10, POP1, GTF2E2, YTHDF3, CCDC47, CLP1, DUS3L, CPSF6, TFAM, PPAN, HEXIM2, ZNF638, NME1, MANF, ZFP36, DALRD3, SART1, NONO, TNPO3, MECP2, TNS1, AGO3, MEX3B, LONP1, DDX17, RANBP2, ZNFX1, NCBP1, GRWD1, SF3A2, CCDC86, LSM7, ANKHD1, IGF2BP2, TARBP2, CARHSP1, MRPL16, S100A4, RPL35A, XRCC6, TRIT1, ZNF346, MRPL21, CDC5L, NUFIP2, RBM4, APOBEC4, ZC3H12B, XRCC5, RNASE7, TBL2, LSM14B, TNRC6C, CD2BP2, POLR2B, NMD3, PHAX, CHLSN, QTRT2, RBM27, MRPS23, PPHLN1, TRMT10A, SYNE1, PDCD7, HNRNPUL1, TST, PTRH1, TUT7, VARS1, CMTR1, CISD2, EIF2B3, SNW1, POLR2I, EEF2K, SMAD9, TRA2A, PPIG, RPS15A, APOBEC3C, EIF4E2, RBM19, POLR2L, HABP4, CNOT7, ETF1, ANXA2, DUSP11, HNRNPAB, HARS2, HNRNPM, PURG, NUTF2, THUMPD3, NOL3, POLR2G, UTP14A, MAEL, TXNL4B, SRP72, HSPE1, ELAVL4, R3HDM1, GTPBP1, ADARB2, SNRPB, EIF5A2, TPT1, TSEN34, RPS9, RBMS2, CDC40, SLBP, USP36, PPP1R10, RBM7, POLDIP3, MRPL50, NIP7, LGALS3, TYW5, WDR43, DCP2, MRPS10, APOBEC3F, EIF2B4, GNL1, BAZ2A, NOP14, ATP5F1C, TRMU, SMAD4, PA2G4, RIOK1, MAZ, ZRSR2, MRPS11, EIF3L, KAT8, MOV10, HUWE1, RPL12, RPL27A, POLR2D, MRPL3, CELF2, MKRN2, IPO8, NGDN, PUSL1, IMMT, AKAP8L, TIA1, MRTO4, NSUN7, ZGPAT, XRN1, SARNP, SF3B4, C1orf52, FTSJ3, TRMT10B, GRSF1, PUS3, CCNT1, YWHAG, TXN, MTPAP, CTU1, MRPL18, PTRH2, FARSB, CNOT9, ZNHIT6, DDX54, DHX15, G3BP1, RBM42, ZC3H12C, PABPC1L, PPIH, SRSF5, CCNT2, GTF2F1, EWSR1, RPL17, ZFR, CANX, CNOT4, SMAD3, NKRF, SF3B3, MAGOHB, RPS14, TNRC6A, SMN1, RPS7, SND1, CNOT6L, SRSF9, IFIH1, ADARB1, THOC6, BST2, RBM18, PABPN1L, MSI2, TRMT61B, MRPL46, TIAL1, RPL23, SARS2, RPL26L1, DUS4L, INTS5, RPL15, TRMT112, BZW1, RIGI, CRKL, MRPS24, PUM1, WDR6, PIWIL4, RTRAF, RPL35, GPATCH4, SFPQ, FSCN1, NOL12, MARF1, LARP1B, KARS1, SON, CHD2, XAB2, TSR1, RP9, MRPL39, SRFBP1, ARHGEF1, MAP4, TYW3, RNASEH2C, INTS12, PSTK, LARP4B, RBMX, DARS2, LARP6, PAPOLG, HNRNPA0, PAIP2, BZW2, DZIP3, RPUSD4, PIN4, KIN, DENR, MRPS28, CTIF, GLRX3, HEATR1, SRBD1, INTS9, VARS2, MTIF3, SRP9, CPSF4L, ANG, DDX20, FUS, RPL18, DZIP1L, RNH1, NAF1, HEXIM1, RTL3, LCMT2, EIF3K, EIF3G, IMP4, RPS25, TDRD5, SF3A3, PATL1, DNAJC17, SCG3, SF3B1, RBPMS2, PSPC1, CTU2, PSMA6, PNN, DDX46, TRUB1, EIF1AX, DEK, EIF1AY, GEMIN8, URM1, PUS7, TRUB2, UNK, STAU2, LSM2, QRSL1, CCT6A, METTL3, RPL8, MKRN1, MEX3A, MRPS21, RC3H1, POP5, TYW1, SRRM4, H1-5, GANAB, FASTKD1, NQO1, POLR2F, THOC5, RPS11, PHF6, ERI3, CARS1, XRN2, CNOT8, UTP4, RPL7, GAPDH, POLR2J, LTA4H, STXBP1, METTL14, RPS19, TRIM71, PDIA4, RPS21, ATP5F1A, TNPO2, EIF5, SRSF6, ZMAT5, CRNKL1, EIF2AK2, RPS12, AGO4, BCLAF1, METTL25B, RNF17, ZFC3H1, YARS2, GTPBP3, KHDRBS1, AGO1, MRPL58, MRPL55, SRSF2, SNRPA1, NARS1, PABPC4L, UTP15, TDRD12, NELFE, LSM4, SAP18, DHX8, STRBP, N4BP1, RNASEH2B, RPS17, MRPL48, SNRPB2, SSRP1, SETX, HLTF, SNIP1, CWC22, RPL23A, TCERG1, BOLL, ZMAT3, MRPS6, NUP153, REXO4, EIF4G3, TRMT10C, H1-0, KPNB1, CWC27, RBM38, MRPL30, RPN1, ZC3H14, TDRKH, IFIT1B, NUP42, USB1, YTHDF2, NUFIP1, FXR1, RBPMS, ADAT2, USO1, RPL26, UTP20, DDX49, TFB2M, SUMO1, HNRNPA1L2, NOCT, MRPS18B, HNRNPR, EXOG, SYF2, OASL, SMG8, MFAP1, RPL37, MRPL20, DDX21, EIF2AK4, SUB1, THUMPD2, TRMT5, NSUN4, ERI1, RSRC1, FRG1, MPHOSPH6, WDR36, RBM43, RIOK3, MRPS26, NIFK, REXO2, MDH2, R3HDM2, PAPOLB, AGFG1, METAP2, RPL38, STAU1, RRBP1, RBM44, NCBP2, TRMT1, HSP90AB1, SRSF8, URB1, IPO9, PRPF39, PEBP1, RPS24, EED, DHX37, RIOK2, SPEN, SERBP1, GNL3L, RPF2, POLR1E, INTS1, CELF1, ANGEL1, BMS1, INTS3, PHRF1, CLK4, GTPBP4, U2AF1L4, RPS3, ERI2, ISY1, MTG1, EXO1, RNASEH2A, RSL24D1, THOC7, SLC3A2, EIF2B2, SRSF11, ZC3H8, TARS1, TPR, PURA, PUS10, MRPL45, HSPA8, KHDC1, PRPF38B, C2orf15, EBNA1BP2, RPL21, KHDRBS3, ZNF326, XPOT, CPSF4, REXO1, LARP7, ZCCHC7, G3BP2, RPL22L1, TSR3, EEF2, RNASE1, NOP56, ZC3H6, SMG1, NSRP1, KRT18, AFF1, APOBEC2, MRPL10, LYAR, RPL39, DDX55, EIF4A3, CPSF3, TDRD3, WBP4, ZC3H7B, MRPL28, POLR2K, NOVA1, CLK1, GTPBP2, DHX29, EPRS1, PRRC2B, RPF1, RNASE10, MRPL52, WDR46, SMAD2, DCAF13, PRIM1, YWHAE, MRPL17, FASTKD4, SNRPD2, GTPBP10, ZFP36L2, RPL13, POLR2J3, EIF3B, LARS1, CNOT10, HNRNPL, EIF2A, CARS2, SMAD1, RPS5, ENDOV, PHF5A, NDUFV3, DIS3, GAR1, HELZ, PRKDC, TRA2B, NUDT21, MRPL11, YBX3, AFF2, UBA1, UNKL, HNRNPH2, THG1L, RANBP17, SMG5, CCAR2, MRPS12, GNL3, FASTK, MRPS5, PRPF18, EIF5AL1, RPL14, UTP23, RIDA, ZNF768, FARSA, RPL41, TRDMT1, RPL19, SNRNP40, DBR1, YRDC, RC3H2, EMG1, SLU7, SMN2, SRP54, C1QBP, HNRNPH1, SLC4A1AP, MRPS18A, EIF3J, RBM23, DCP1A, R3HCC1, SNRNP70, DYNC1H1, COL14A1, ZMAT2, TSEN54, FASTKD3, HSPD1, ZCCHC2, PUM2, SWT1, AQR, DDX43, MRPS35, PSMD4, ADD1, CAPRIN2, SRA1, ABT1, RPP25L, LSM6, PIWIL3, GFM2, NOP53, NOC3L, IMP3, H1-2, HARS1, NSA2, DUT, PKN2, KMT2C, RNASEH1, NGRN, TXNL4A, FARS2, FKBP4, RBM39, LSM10, UTP18, ZNF239, ELAPOR1, HNRNPA2B1, TRNT1, EEFSEC, RBM34, IFI16, PUS7L, TRMT2A, SETD1B, STN1, LRRFIP1, PABPC5, CCDC9, PRPF4, RCC1L, METTL2A, PEG10, DDX51, WDR3, DHX16, NYNRIN, FNDC3B, ESS2, KRI1, HADHB, USP39, HDGF, SRP68, PYM1, RNASET2, CMSS1, TDRD1, CPEB4, TUT1, PPARGC1A, TSNAX, EIF3H, ALDH6A1, RNF113A, PAN2, ALKBH5, RPS10, DDX19B, RNASE3, PABPC3, CPEB3, ZNF385A, DYNLL1, PIH1D2, RPS13, ATXN2, DDX5, TBL3, ALKBH8, NOP16, NOP10, POLR1G, NXT2, UPF2, SAMSN1, DDX56, PQBP1, KGD4, PRR3, CALR, INTS4, SLIRP, NAA15, RPP21, RPS18, GOLGB1, SNRNP200, GTF3A, UBFD1, SYNCRIP, EEF1B2, MRPS2, HDLBP, PCBP2, PARS2, RBM28, NOL6, MRPS34, PDIA3, QKI, RBFOX3, LSM5, SNRNP48, CIRBP, LLPH, DHX33, MRPL41, RPLP1, RPS28, TENT4A, RPL37A, EIF2AK1, SAFB, CEBPZ, CPEB2, HNRNPD, SPATS2, PLRG1, SIDT1, BAZ2B, DROSHA, EXOSC5, OAS3, RPL39L, TRMT11, EXOSC3, PPP1R8, SNRPC, APEH, BICC1, HLA-A, PAIP1, GCFC2, SRSF4, FLNA, NOP58, LUC7L, EIF1B, TERT, DDX60L, RPP25, EIF1AD, RDM1, MATR3, SPATS2L, TRNAU1AP, NPM3, RPUSD1, PURB, WARS2, DHX9, RUVBL1, CNOT6, BCDIN3D, HENMT1, PTPN1, ZFP36L1, TFRC, NFX1, EXOSC10, PLD6, ENDOG, CSTF2, NUCLEOLIN, RBMX2, MRM3, MRPS14, TDRD7, DHX36, RTCA, DYNC1LI1, CKAP4, CPNE3, GEMIN2, EIF2S3B, KHDRBS2, PPIL4, RPS27, LSG1, RPL30, RBM12B, SUPT16H, PCBP1, ATXN1, TSLIG3A, HNRNPH3, SAFB2, NSUN6, NSUN5, ZC3H3, MRPL32, UTP3, CSTF1, RBM12, RBM15B, ZNF622, LARS2, UPF3B, CSTF3, HSPA9, CELF6, RBM8A, OAS1, RACK1, DIAPH1, HNRNPU, LIN28A, SMG6, RBM24, SUPT5H, HNRNPA3, PPIE, KHSRP, MRPL14, AFF3, TFIP11, FSAF1, MEX3C, KHNYN, METTL16, ZC3H7A, ZCCHC8, DARS1, MTRFR, CMTR2, RPL4, EIF3A, HINT3, TENT5A, TNRC6B, ZC3HAV1, METTL1, PRP4K, RPL3, CNP, EIF4G1, UHMK1, TARS2, OAS2, NANOS1, MRPS33, MARK2, IFIT3, TASOR, RBBP6, EEF1D, MCTS1, RPS26, EIF3E, RBM22, SMNDC1, NHP2, RPL31, EIF5B, MRPS18C, HNRNPCL1, UPF1, CDC42EP4, YTHDC1, FAU, HNRNPDL, KRR1, NSUN3, PTBP3, SRPRA, ZCRB1, AFF4, BRCA1, INTS11, CNOT2, UTP6, RCL1, DDX24, MTHFSD, SSBP1, PTBP1, PPRC1, EIF4E, RARS2, APTX, EIF3D, CHTOP, WDR75, RRP9, SRP14, RBM6, APOBEC3H, FAM120B, RPL6, SLTM, SNRPD3, ZC3H10, DHX34, ZC3H13, PNRC2, ZC3H12D, IFIT2, RAVER1, ZC3HC1, TSEN15, RPL5, FASTKD2, API5, FNDC3A, PARN, APEX1, SUPV3L1, LGALS1, TDRD9, TLR3, SEPSECS, RPL7A, PATL2, RANBP6, NOB1, INTS6, DRG1, HMGB2, WDR83, CLNS1A, RNGTT, DNMT1, CSDE1, SNU13, TDRD10, TLR8, NOL9, RBM26, RAN, CACTIN, RRP12, AKAP1, PNPT1, GPKOW, HTATSF1, PTCD3, RSL1D1, PDE12, EZH2, MRPS9, ISG20L2, LUC7L3, URB2, MYEF2, RPS8, EIF4B, XPO4, LSM11, IGF2BP3, U2AF2, SRSF12, MRPL49, UBE2L3, MRPL34, TENT2, SNRPN, CCDC124, EEF1AKMT2, AARS1, SMG9, RNMT, CWF19L2, ATXN2L, EIF2S2, ZCCHC24, MRPS7, CCAR1, EIF4A1, RNASEL, RBM17, RAMAC, MRPS15, CCDC137, BUD13, NOC4L, SNRPA, GEMIN6, GEMIN7, AUH, RRP8, ISG20, PRPF31, ENDOU, MKRN3, SREK1, NOL7, CPSF7, ACIN1, PCBP3, C1orf35, RRP1, MVP, THOC1, SETD7, DDX28, RPL27, NPM1, NUSAP1, CSTB, CASC3, EFTUD2, RPL13A, RPL36AL, SUPT6H, TGS1, RNPC3, TCF20, XPO1, RDX, ESRP2, GRB2, MRPS25, TSN, NOL8, THRAP3, DDX19A, RBM5, PUS1, U2SURP, ZC3H11A, PRPF8, PIH1D1, INTS6L, TNPO1, BTF3, RPUSD3, RBMS3, MRM1, MOV10L1, WDR4, FIP1L1, ANGEL2, CLK3, RBMXL1, CPSF1, P4HB, TSLIG3C, DICER1, ZNF473, MAK16, EIF3I, CCDC59, TMSB4X, DUS2, BARD1, PARP1, DDX42, APOBEC3G, RALY, FXR2, PDCD11, THOC3, EIF2B5, CCDC9B, EXOSC8, USP10, NXT1, INTS8, SMG7, SRSF3, SRRM2, NUDT16L1, ADAR, GEMIN4, SRSF10, TEP1, PINX1, SEC61B, MRPL51, RPL9, SRRT, TOP3B, GPATCH8, TAF9, SURF6, NCBP3, PRPF38A, TRMT61A, DDX47, CWC15, SNRPF, ILF2, U2AF1, DDX50, RAE1, EIF6, DCP1B, LSM3, DDX3Y, BOP1, CWF19L1, TFB1M, GSPT1, BCCIP, RPL10A, DDX41, DHX58, KTN1, MSL3, LRRFIP2, DDX39B, FUBP3, PTGES3, SEC23IP, EIF4H, DKC1, NOA1, MBNL3, EXOSC9, RBM47, MRPL43, GNL2, SRSF7, FTSJ1, LSM1, RPP14, PLEC, FUBP1, SMAD6, PSMC1, ILF3, MIF4GD, BRIX1, INTS2, LRP1, TPD52L2, SNRNP25, SUPT4H1, DHX35, SYMPK, DIS3L, RPS27A, MEPCE, SAMD4B, MRPL15, LSM14A, MRPL35, MRPL22, CLASRP, EDF1, DHX30, METTL2B, DHX38, IARS1, GSPT2, MTFMT, RPLP0, MRPL38, MRM2, PSMA1, WDR5, DMGDH, PDCD4, ADK, MRPL42, SUCLG1, SFSWAP, MBNL2, TRMT13, LSM12, HNRNPF, RPS20, PRPF40B, ELAC2, IPO11, HNRNPLL, FLYWCH2, PARK7, RBM45, HMGB1, MRPS17, TSEN2, YARS1, PCBP4, RPS19BP1, UCHL5, SRP19, EXOSC2, L1TD1, PRRC2C, FYTTD1, NANOS3, ENO1, RPL10, RPL18A, XPO6, ZCCHC14, PUM3, RO60, DIMT1, EIF4E3, NAP1L4, RNASE4, FASN, ERAL1, STIP1, CWC25, ARCN1, DRG2, MRPL33, SETD1A, STRAP, RPUSD2, IARS2, RPL32, DNAJC21, TENT4B, PABPC4, RPS29, AAR2, PTCD1, TRIM21, CRYZ, RPL36, HNRNPC, ACAA2, NOC2L, RPL3L, MRPS27, TRMT44, POLR2A, RPL24, MTRF1L, POP7, EXOSC7, RPS2, RPP38, DNAAF2, FAM120A, MRPS22, AATF, CAVIN1, HNRNPK, MBNL1, TSLIG3B, IPO13, PWP2, FAM120C, ATXN1L, RARS1, SUZ12, CELF4, PPARGC1B, EIF3C, TEFM, MRPL24, TRIM25, DGCR8, IFIT1, LRPPRC, SNUPN, NARS2, YWHAZ, ZC3H4, SCAF11, MRPL37, EIF4A2, EEF1A1, RTCB, RPL29, RBM14, HERC5, POLR2H, EARS2, MTDH, RPL36A, MRPS30, MRPL40, AIMP1, PRRC2A, ERN1, MKI67, DQX1, MRPL53, RTF1, SUGP2, HBS1L, SF3A1, RBM25, EXOSC4, DNAJC2, TAF15, RBMS1, WARS1, SIDT2, SECISBP2, NVL, CLK2, HSP90AA1, MARS2, PUF60, NOP2, DAP3, EIF1, RPP40, DNMT3B, TRAP1, NUDT16, RBM3, SHQ1, NXF3, UBAP2L, YTHDC2, RRS1, RPP30, HSPB1, C1D, R3HCC1L, PNO1, RNASE11, SF1, SMAD5, ZNF579, LARP1, ARHGEF28, RPS16, PTCD2, ENOX1, FMR1, RNASEK, SF3B2, SART3, RPL22, PPIL3, SLC16A3, NOM1, RBM41, LRRC47, ZC3H15, LAS1L, PRPF6, MRPL27, PRORP, QTRT1, EIF5A, MTREX, THUMPD1, DHX40, TARDBP, AEN, POLR2E, LRRC59, IREB2, DHX32, DDX59, SPOUT1, MRPL23, RUVBL2, ZNF598, MAGOH, CNOT3, REPIN1, GFM1, SCAF8, EIF2B1, CTNNA1, UTP25, SRPK2, THOC2, RTN4, KIF1C, NOL11, TRMT1L, WRAP53, ZCCHC9, UTP14C, YBX2, ACO1, PRPF40A, RNASE6, IPO4, DDX1, AARSD1, EIF4ENIF1, PELP1, SNTB2, RBM15, EEF1E1, ZC3H12A, DCPS, ZNF106, NCBP2L, DXO, RPS23, EIF2S1, TSR2, RPS4Y1, FKBP3, AARS2, FBXO17, FAM32A, RPS6, AHNAK, CAPRIN1, INTS10, TWF2, RPSA, NXF1, ACTN4, UBAP2, RRP36, IFIT5, EIF3CL, SEC63, UBTF, C11orf68, TARBP1, METTL5, PAPOLA, RNPS1, MRPL47, PPIA, SNRNP35, TUT4, EZR, PRPF3, NOP9, KNOP1, FTO, RPL7L1, TOE1, CHD3, EIF2AK3, TDRD6, GEMIN5, GLE1, EIF2D, XPO7, SUGP1, SECISBP2L, ALKBH1, CORO1A, SKIC2, MRPL36, MRPS31, ELAVL1, PRDX1, MRRF, AKAP8, GUF1, MPHOSPH10, TTF2, TSFM, MRPL44, RPL34, SMAD7, AIMP2, PELO, GRN, RPL28, IPO5, RPS3A, SSB, CSRP1, POP4, BYSL, TRMT6, YTHDF1, DDX39A, DZIP1, DHX57, ESF1, EXOSC1, TYW2, NAA38, CDK5RAP1, SAMHD1, RBFOX2, MRPL13, SNRNP27, SSU72, RRP1B, MRPL2, YBX1, TCOF1, IPO7, MEX3D, RRP7A, WDR12, PCF11, SNRPE, DNTTIP2, PABPN1, PARP4, NOSIP, DIS3L2, ZCCHC3, RPLP2, TARS3, C14orf93, RBM33, TRPT1, MRPS16, DUS1L, DDX23, PARP12, PRPF19, TUFM, ASCC1, SCAF1, TIPARP, POLRMT, DDX3X, MRPL19, RPS4X, MTO1, ABCE1, SRRM1, HNRNPA1, PKM, RPL11, PABPC1, RBM48, IGHMBP2, ANKRD17, PPIB, SF3B5, DDX27, PIWIL2, RRP15, ASH1L, UTP11, ZC3HAV1L, RBM4B, EXOSC6, H4C8, XPO5, ZRANB2, SERPINH1, PSIP1, EIF2S3, ADAT1, ZYX, DDX52, SLC25A5, FCF1, MRPL12, PTBP2, ZCCHC17, TOP1, HELZ2, RNASE8, MRPL54, EDC4, TLR7, RBM11, CDK9, PTRHD1, TRIM56, FDXACB1, SNRPD1, ZC3H18, DDX18, DDX6, ARL6IP4, INTS7, TES
Column: Table_2.xlsx-RBP_rlog_expression-Table_2_v1
Caption: of 1,734 RBPs, 1,661 RBPs were detected in our analysis of the RNA-sequencing data (**Supplementary Table 2**)  Click here for additional data file

Genes (1655): RPP40, SART1, TSLIG3A, MRPL51, RPL39L, RRP36, PDCD7, BZW2, TRMT10B, PRRC2C, ALYREF, CWF19L2, UBE2L3, NOLC1, EIF2B5, RRS1, CNOT1, PQBP1, URB1, DARS1, NDUFV3, CCAR2, RBM6, MRPL23, ENOX2, SMAD2, EWSR1, NKRF, RPL36A, ZCCHC24, RBMS2, GTF2F1, ANGEL2, UPF3A, NCBP2L, TDRKH, PUF60, MRPL12, RBM7, EXOSC6, LRRC59, USP10, NVL, APOBEC2, CWC22, PTPN1, TIAL1, NOL3, MTIF3, PINX1, SETD1A, HNRNPM, MARK2, CSTB, PRPF31, RPL39, PHRF1, ADAR, SNRPF, SRPRA, DUSP11, LSM4, POP7, RPS13, THUMPD3, NUDT16L1, RPS7, RIGI, RPUSD4, IPO4, MRPL16, MRPS9, PAPOLB, POLR2K, DBR1, YWHAE, HDGF, RBM23, LSM5, SNUPN, XRN1, DYNC1H1, CELF4, POLR2H, ZFP36L2, QKI, RBFOX2, SMN2, YWHAZ, SLTM, EMG1, GRB2, SMG7, RRP1B, DXO, RBPMS2, ZNF239, VARS2, HNRNPH1, TAF15, POLR2F, SMN1, URB2, RPF1, LSM10, TDRD10, GTPBP2, POLR2A, RPL6, NUDT16, RPL31, LARS2, TRMT61A, DDX27, CNOT2, YTHDF2, DNTTIP2, TYW2, MRPS15, INTS9, NOA1, TSFM, RNPC3, PIWIL4, SWT1, DHX35, SLIRP, HNRNPL, SETD7, ATXN2L, GTF3A, EIF5AL1, PTRH2, TIPARP, ATXN1L, PTGES3, FARSB, TNRC6B, UPF2, ZCRB1, RNASE6, RAVER1, NOL11, SERBP1, RPL7L1, MEX3D, NARS1, FUBP3, HNRNPF, MRPL2, NPM1, CTNNA1, EEF1AKMT2, CACTIN, SRP19, SNRNP27, EIF4G3, RNASE8, WRAP53, DROSHA, WDR6, MRPL10, RPL34, ERAL1, SNRNP200, MRPL47, SRSF12, ENDOG, SAMD4A, USP36, TPR, MRPL41, GEMIN4, GFM1, RTRAF, CHERP, NONO, CEBPZ, MRPS11, STIP1, SF3B3, TUT4, THRAP3, PIH1D1, RPS28, MEX3A, MSL3, EXOSC5, MRPL15, ISY1, ACO1, R3HDM2, RNASEH1, MAGOHB, H1-2, ELAVL1, DNAJC21, MRPS24, PTCD1, PNLDC1, PABPC1L, CPSF4L, LSM14B, HNRNPA0, MECP2, EIF2S3B, YWHAG, TXNL4A, SMAD6, TYW3, BRCA1, IGF2BP2, SAMSN1, ELAPOR1, CNBP, PTRH1, NIFK, FIP1L1, RIDA, GLE1, AGO1, MRPL11, MTRF1, RAVER2, TRMT10C, GAR1, RPP25, RNASE2, RNASE1, PABPC1, ADD1, ARL6IP4, POLDIP3, UNK, EEF1E1, CSTF2, NPM3, RACK1, ALKBH8, EXO1, DDX42, MAGOH, DDX39A, RNPS1, FBXO17, NOP14, CELF1, RPL27A, HNRNPA1, RSL1D1, SETD1B, RBM19, DDX55, CDC5L, DDX18, DHX16, SECISBP2L, ZC3HAV1, G3BP2, CLNS1A, OAS1, TARBP2, REXO4, RAN, PDCD4, RBM18, SART3, EIF4G2, ELAC1, RPS15A, LGALS3, SND1, RPS9, POLR2L, MANF, RPL18A, IGF2BP3, UCHL5, PSMC1, MAK16, PDIA4, DDX43, C1orf35, CTU2, INTS3, EPRS1, RRP15, RPL22, ABT1, FXR2, MTDH, IFIT3, PATL1, EIF2B1, SNRPA1, SPATS2, DNAJC17, PAN3, RPL14, SRSF11, SEC61B, NUTF2, AAR2, AGO4, EIF3L, PCBP2, CNOT8, DDX56, DMGDH, EEF1D, RRP12, BYSL, FKBP4, PTCD2, DDX10, LARP7, NOL6, FASTKD2, RPLP0, RBM28, EIF3J, GAPDH, DIS3L2, EIF3A, SYNCRIP, MRPL52, RPS6, IFIT5, IPO11, ASH1L, MRPL24, RPS23, AK6, HNRNPA1L2, DDX5, PUS10, ANKRD17, EXOG, SMAD5, DENR, DALRD3, EIF1AD, RDM1, EIF1, RPN1, PARN, RNMT, MRPL28, PWP2, RPS18, CPEB2, MTPAP, SNTB2, PIN4, H4C8, OAS2, LSM2, CDK5RAP1, METTL25B, MRPL30, YTHDF3, RSL24D1, MRPS18B, EDC3, TES, WDR46, EIF3D, CDC42EP4, NGDN, KNOP1, ZNF622, ACIN1, LRRFIP2, RRP9, TNS1, RRP1, GNL1, DEK, FAU, MEX3B, PRR3, MRPS33, UBFD1, CALR, LIN28A, WARS1, EIF2B2, PRP4K, PIWIL2, EIF4E, RBM24, ZC3HC1, LRP1, MBNL2, FLYWCH2, C11orf68, ZNF598, KHDC1, API5, PRPF6, RBFOX3, RBM39, SCG3, PURA, SPATS2L, NSRP1, RPL19, TCOF1, NOVA1, ZC3H18, SUB1, ZCCHC17, MTRFR, LLPH, RPL13A, DIS3L, ZC3H13, EIF5B, PUSL1, AKAP8, MRPS14, ISG20L2, HNRNPDL, CLP1, METAP2, PHF6, PES1, SUPT6H, CNOT3, PABPC3, HNRNPK, RARS1, PCBP3, NAT10, NAA15, KIF1C, DCP2, RPS4Y1, MRPS27, SBDS, MRPS35, MRPL45, WDR3, DNMT1, EIF4E2, PARS2, SUZ12, BST2, MRM1, ZNF473, EIF3H, RPLP2, MRPL37, SPEN, SNRPA, THG1L, TRPT1, ADAT2, ZC3H3, SRRM1, RPS2, CELF6, NCBP2, ZCCHC7, MOV10, RPL3, SARS1, NELFE, GEMIN2, ZNHIT6, EXOSC2, MRPS16, KRR1, DDX25, SF3B1, LSM11, RPS25, THUMPD2, CWC15, SRRM4, IPO7, TWF2, ARHGEF1, RPS4X, FMR1, HNRNPH3, SMG6, ALKBH1, TNRC6A, RPP30, TPT1, RBMS1, RPS27, UTP11, SNU13, SUGP2, FSAF1, FTSJ1, DIAPH1, RNGTT, HMGB1, DHX9, PRPF40A, RANBP2, USO1, FASTKD4, YTHDF1, RBBP6, NSUN3, RPS12, UTP20, NOCT, HNRNPU, CD2BP2, EIF6, RPS11, RNASE11, HERC5, XRN2, XPOT, WDR5, NOP16, ZC3H7A, IPO13, RPL36, RPS29, FASTKD3, NQO1, TDRD3, TSR2, LGALS1, REXO2, OASL, CPSF3, SYNE1, AFF2, PUM2, DDX59, RC3H2, SF3B4, CCT4, RPL10A, HNRNPAB, SYF2, DDX60L, RPL26, AARS2, MRPS18C, SRP54, RPL27, PCBP1, TENT4B, SRP9, RPUSD1, TRMT61B, RPS5, UTP3, IFIT1B, CNOT11, TRAP1, NHP2, SAFB, LAS1L, CELF2, HSPB1, N4BP1, IREB2, INTS7, TRMT112, MRPL53, ZCCHC8, EEF1B2, NUDT21, YBX1, AFF1, BUD13, GPATCH8, MEPCE, SF3A2, LARP1B, XPO7, XPO4, FASTKD1, CPSF7, ABCE1, PNRC2, KGD4, U2SURP, RPL8, CAPRIN1, SUPT4H1, CCDC9, FBL, BRIX1, ALDH18A1, ZFC3H1, CCDC124, SNRNP35, FASN, USP39, MARS2, PEBP1, FAM120A, MCTS1, SMG5, RBMX, EIF2AK4, SARNP, SF3B5, ZC3H12C, RNASEH2C, ZFP36, EIF1AX, RARS2, ATP5F1A, ALKBH5, UBE2I, SRA1, ESRP2, RBM8A, PPIH, TRIM21, HNRNPD, CASC3, UTP4, EIF2AK3, UTP25, NUP153, TGS1, DDX6, RPS15, NFX1, SUCLG1, MARS1, TRIT1, MRPS7, NXF3, DHX40, DDX17, ZGPAT, POLR2I, NOC4L, CCDC47, EIF2A, MRPL49, ZRSR2, ARHGEF28, PAPOLG, HNRNPUL2, DCPS, RPP38, NUP42, FAM120C, TIA1, PPIA, TRIM71, HEXIM1, HDLBP, TRUB1, MATR3, KRT18, RBM10, PRPF39, CSTF3, DDX54, NOL7, EIF1B, NOL8, EXOSC8, EIF3C, LSM3, NUFIP2, DUS3L, R3HCC1L, DGCR8, TBL3, ZCCHC9, PRKDC, CLK1, OAS3, RBM26, DHX57, SMG9, LONP1, PHAX, DRG1, RTCB, UPF1, BAZ2B, PARP1, ACTN4, RPS27A, MRPL17, FASTKD5, RDX, CNOT10, RBM48, NSUN7, CCDC59, RP9, KAT8, MRPL34, TNPO3, CMSS1, RAMAC, RBM12B, SF3A1, RPS16, MRPS18A, GTPBP4, DDX41, GNL2, RPL10, PAN2, PAIP1, PUS7L, APTX, HSP90AA1, FKBP3, CSTF1, ZC3H6, ZNF579, MRPL43, MRPL46, RRBP1, CSRP1, CARHSP1, SRFBP1, RCC2, RPP14, RBM15B, NANOS1, LSM12, ZNF346, HARS2, TXN, GRN, FDXACB1, EIF4A2, MAEL, RPSA, INTS10, YARS2, GUF1, PPIL4, RBM5, PPIL3, RRP7A, MRPL13, TMSB4X, EIF3I, PRRC2A, HSP90AB1, MYEF2, DARS2, YTHDC2, INTS1, SHQ1, XAB2, UBAP2, RPP25L, GTPBP10, TUFM, LRRFIP1, HLA-A, SF1, RPF2, BARD1, RC3H1, MRPS17, SNRPD2, RBM42, DHX32, EEF1A1, TFRC, ZFR, RPGR, SSBP1, RO60, TSR1, SPOUT1, MAZ, FDPS, FNDC3B, TRNAU1AP, DHX36, RIOK2, CSTF2T, EIF4A1, SRSF1, PABPN1L, SNRNP40, NAF1, HMGB2, CMTR1, UTP14C, TARS3, FUBP1, CHD2, LRRC47, THOC6, HNRNPUL1, WDR4, PA2G4, RPL23A, CNOT9, GCFC2, PPP1R8, CARS1, RAE1, GPATCH1, RPUSD2, KTN1, RPL36AL, ZCCHC2, MRPL19, ANGEL1, EED, RTL3, TUT7, SON, FARSA, MTFMT, P4HB, RPL23, PYM1, LUC7L3, SMAD3, HNRNPR, CCAR1, ANXA2, ZCCHC3, NCBP1, NSUN4, MRPL18, SRP14, EARS2, ZC3H12D, AGFG1, LARS1, RPL35, PPIE, FSCN1, SREK1, WDR75, GNL3, MIF4GD, CAST, LUC7L, GEMIN5, SCAF11, TRA2B, WDR12, ENO1, CPSF1, SNRNP25, SAFB2, NGRN, PPIG, APEX1, EXOSC10, ZC3H14, METTL2A, ALDH6A1, TARS1, TFB1M, MPHOSPH10, TLR3, RSRC1, PUS3, TASOR, TDRD5, ADARB2, NPM2, L1TD1, MRPL40, HEXIM2, TRMT6, RPL4, LSM6, QRSL1, MRPL33, TRMT5, EIF2B3, SNRPN, ETF1, CLK3, RNASEK, ENDOU, MVP, CKAP4, RPL24, TST, DDX47, RPL35A, ZNFX1, RNASE10, RNH1, SLC16A3, U2AF2, DDX1, H1-5, PNPT1, MRM3, RPL9, HSPA8, ZNF385A, CWF19L1, RBPMS, EIF3K, NOM1, EIF4H, CRKL, EIF4B, EFTUD2, EIF4E3, QTRT2, CWC25, PRPF3, SRRT, CNOT7, MRPS10, NAA38, PLEC, MRPL21, BICC1, MFAP1, UBA1, SAMHD1, NOL9, TSN, UPF3B, ANG, CIRBP, EIF4A3, ZYX, AUH, YRDC, RPL30, RCL1, SIDT1, DUS4L, CORO1A, PDCD11, CWC27, ERI3, EIF2AK1, GRSF1, DZIP3, INTS6, IPO5, FUS, NOC2L, ZC3H8, SLC25A5, CRYZ, RBM4B, UTP15, SARS2, TTF2, BCLAF3, AIMP1, SERPINH1, PTBP2, TDRD12, XPO1, DCP1B, WARS2, SCAF8, DDX28, RBM44, WDR83, REPIN1, AKAP8L, TSEN15, RBM22, DHX34, TEFM, RIOK1, RPL3L, RPS20, TCF20, HSPE1, PTCD3, RPS19BP1, DDX3X, CMTR2, IMP3, ZC3H10, TOP3B, S100A4, NANOS3, NOL10, NCBP3, IPO8, RBM41, FYTTD1, MSI2, LARP6, EEF2, C1D, POP5, NAP1L4, ASCC1, RPL12, TSNAX, EXOSC7, RNASE4, NOP10, CRNKL1, ERI1, UBAP2L, RPL28, R3HCC1, ZC3H12A, CDK9, LRPPRC, XRCC5, PDE12, LARP4B, WDR43, UTP18, BTF3, IFI16, MYBBP1A, TRMT2A, FASTK, SEC63, SRSF10, GEMIN8, MEX3C, APOBEC3C, PDIA3, TRMT11, HUWE1, POLR1G, DIS3, RPS10, ADAT1, PNN, ADARB1, METTL16, RBM12, CPSF6, EIF5, MRPL27, PKM, MRPS21, RPL37, PEG10, DDX51, MRPL14, SRSF7, SRSF9, MRPL32, AARSD1, PABPC4, SUGP1, EZH2, PLRG1, TDRD6, DHX37, LARP1, RPL5, NOSIP, KHNYN, TERT, SLC3A2, RPS3, ARCN1, YTHDC1, TSR3, RPL41, UHMK1, IGHMBP2, EIF4ENIF1, SNRPD3, MRPL4, NIP7, SNRPD1, TOE1, DDX20, ESF1, YARS1, INTS8, H1-0, MRPL42, RBM11, ELAC2, THOC3, NSA2, RNASEL, MRPS6, TRUB2, PATL2, EXOSC9, DNMT3B, TYW5, TRMT44, RTCA, NMD3, DQX1, GANAB, MTHFSD, IFIH1, AARS1, DDX60, APOBEC3G, BCLAF1, RPL17, APOBEC3F, MTO1, RBMXL1, DDX24, MRPS28, INTS2, SNRPG, FNDC3A, ZMAT2, ILF2, PPARGC1A, MAP4, MTRF1L, RNASET2, CTU1, GATC, MARF1, DNAAF2, MTREX, RBM25, PRORP, EIF2AK2, TRMT1, MRPL48, DZIP1L, HNRNPA3, MRPS25, MRPS26, WBP4, GNL3L, REXO1, CPSF2, SRBD1, RNASEH2B, NSUN6, RBM33, MRPL35, ENOX1, SKIC8, ZC3H4, SUPT5H, EIF2S3, SMG8, RPS14, RTF1, AFF3, CPEB4, TRMT13, PPRC1, CPEB3, KHDRBS1, ZNF326, XPO6, DHX38, ATP5F1C, SNRPB2, UTP14A, RPL11, SIDT2, INTS5, DYNC1LI1, NXT1, TCERG1, DNAJC2, EXOSC1, SAP18, BZW1, CAVIN1, MPHOSPH6, KMT2C, PPWD1, PRPF4, NOC3L, CARS2, PSPC1, C14orf93, BOLL, THOC2, SRP68, CCDC9B, DZIP1, PRPF38A, AIMP2, NSUN5, RPS3A, IPO9, SMG1, HBS1L, HNRNPH2, SSRP1, LSM1, GSPT1, POLR2D, RBM14, UTP23, PARP12, GTF2E2, INTS11, TLR8, CNP, RBMX2, METTL1, RPL29, STAU1, POP1, MRPL55, RANBP6, HNRNPCL1, RPS19, KHSRP, FXR1, ZC3H11A, EXOSC4, DDX50, SLBP, COA6, RPS27L, UBA52, RPP21, RBM34, EIF3M, MRPL1, ANKHD1, DAZAP1, ZFP36L1, NARS2, PSMD4, REXO5, MDH2, SFSWAP, RBM17, TYW1, DHX30, CPNE3, MRPL22, PELP1, INTS6L, TNPO1, MRPS5, EDC4, XPO5, C1QBP, MKRN3, COL14A1, RPL32, NXT2, SUMO1, APOBEC4, RBMS3, SNRNP48, SYMPK, PARK7, LTA4H, ZC3H7B, DDX52, MKRN1, NOP56, PAIP2B, ABCF1, SEC23IP, UNKL, GPKOW, PRPF40B, BMS1, THOC7, PUS1, SRP72, MRPL36, HLTF, METTL2B, EIF5A2, RUVBL1, POLR2B, XRCC6, RRP8, TEP1, TNPO2, TARBP1, NOL12, RBM15, SRSF8, ADK, AQR, FARS2, TFB2M, LYAR, PARP4, CANX, RBM27, ERI2, RBM4, POLR1E, SRPK2, PURB, RPL7A, AEN, METTL5, NME1, POP4, DUT, MRPL38, CDC40, URM1, RNF113A, DCP1A, SFPQ, SMNDC1, MOV10L1, HNRNPC, PPHLN1, TRMU, TARS2, MRTO4, ZRANB2, TSEN2, RPS24, CCNT2, DAP3, TARDBP, GSPT2, MBNL1, EIF2S2, BAZ2A, SLU7, RBM38, STRAP, TRA2A, IARS2, R3HDM1, PRPF38B, CHLSN, ZNF106, ILF3, ATXN2, DHX29, POLRMT, SCAF4, GLRX3, VARS1, RPL22L1, DIMT1, RNASEH2A, AGO3, KIN, EIF1AY, EEFSEC, EIF3E, EBNA1BP2, MRRF, PABPN1, GTPBP3, TNRC6C, RPL21, NYNRIN, GEMIN6, MTG1, UBTF, PSMA1, DKC1, PPP1R10, ZNF768, RANBP17, TDRD7, CNOT4, ZNF638, CHTOP, G3BP1, ATXN1, EIF5A, DDX3Y, FAM32A, ESS2, IARS1, PRPF19, PURG, PRKRA, PCF11, TENT4A, CLK4, POLR2J, NOP58, NUCLEOLIN, FTO, MRPL20, HNRNPA2B1, ZC3H12B, GPATCH4, RPS17, RNASE7, RPL38, PRPF8, EIF2D, SRSF3, PAPOLA, TSLIG3C, PUM1, POLR2G, DRG2, RPL37A, CCDC137, DHX8, RNF17, QARS1, DUS1L, SUPT16H, DDX23, SRSF2, RBM47, EEF2K, DICER1, PRPF18, NOP53, AHNAK, KHDRBS3, NUSAP1, MRPL50, PHF5A, THUMPD1, AATF, TDRD1, MRPS12, PRDX1, SNW1, GTPBP1, ZMAT5, RALY, HNRNPLL, RPUSD3, SF3B2, SNRPC, CLASRP, TSEN54, PLD6, TPD52L2, SNRPB, CISD2, STN1, TENT5A, CNOT6, FAM120B, TBL2, NOP9, BCCIP, MRPS30, KPNB1, PIH1D2, TDRD9, GEMIN7, MRPS2, LARP4, HADHB, SUPV3L1, SEPSECS, DHX15, SRSF6, CPSF4, MTIF2, KHDRBS2, DHX33, PTBP3, PABPC5, LSG1, RBM43, RUVBL2, EXOSC3, GFM2, APOBEC3H, IMP4, DDX31, RIOK3, CSDE1, FTSJ3, PPAN, PPARGC1B, NSUN2, IMMT, DDX39B, HSPD1, PELO, HELZ2, PAIP2, TSEN34, GRWD1, DDX46, NUFIP1, ZCCHC14, ENDOV, RPL18, PPIB, SMAD1, NOB1, TFAM, PRIM1, SNRNP70, RPL7, EIF4G1, EIF2B4, APEH, ISG20, MBNL3, CHD3, SKIC2, RTN4, MRPS31, THOC1, TENT2, PTBP1, HEATR1, RPL26L1, SRSF5, TSLIG3B, PSIP1, SSU72, IFIT2, STRBP, CCT6A, DYNLL1, SAMD4B, CCNT1, POLR2E, TXNL4B, SMAD9, PTRHD1, ZC3H15, QTRT1, SF3A3, TRIM56, MRPS22, FCF1, HTATSF1, NXF1, MRPS23, TRDMT1, EDF1, MKI67, LCMT2, YBX2, TRNT1, EIF2S1, U2AF1L4, PSMA6, KARS1, DDX19A, HINT3, RBM45, CTIF, BCDIN3D, RNASE3, TRIM25, RPLP1, PUS7, MRPS34, EIF3CL, MRPL58, METTL3, SETX, STAU2, CNOT6L, HSPA9, PKN2, RPS26, KRI1, SNRPE, TRIP6, RCC1L, RPS21, GARS1, PIWIL3, RBM3, DHX58, EIF3B, PUM3, ERN1, USB1, RPL13, INTS4, DUS2, FLNA, SRSF4, SECISBP2, SCAF1, ZC3HAV1L, STXBP1, PNO1, DDX49, HARS1, MRPL3, PCBP4, SURF6, AFF4, EZR, PSTK, TUT1, TRMT2B, YBX3, TFIP11, MRPL54, HELZ, UTP6, MRPL9, GOLGB1, TOP1, METTL14, SRRM2, CAPRIN2, CLK2, U2AF1, INTS12, MRM2, SMAD4, PABPC4L, HENMT1, ZMAT3, NOP2, SNIP1, DCAF13, DDX21, CCDC86, MKRN2, LSM7, LSM14A, ELAVL4, DDX19B, WDR36, FRG1, EIF3G, SMAD7, TRMT10A, TRMT1L, SLC4A1AP, HABP4, EFL1, SSB, RPL15, TLR7, MRPL44, RPS8, THOC5, MRPL39, ACAA2, AKAP1, C1orf52, BOP1, IFIT1, AGO2
Column: Table_2.xlsx-RBP_rlog_expression-Unnamed_1
Caption: of 1,734 RBPs, 1,661 RBPs were detected in our analysis of the RNA-sequencing data (**Supplementary Table 2**)  Click here for additional data file

Paper: PMC6691814 (part 1 of 7)
